Paper: PMC11905074
Source: Rummagene, which extracts columns of genes from supplementary tables. Genes are given as human symbols even where the study used another organism, and not in the table's order.

Column: ADVS-12-2409644-s001.docx-0-Gene
Genes (23): ACAN, CAT, CDKN2A, COL1A1, COL2A1, FABP4, GAPDH, LPL, MT-ND1, MT-ND4, RUNX2, SDHA, SIRT1, SIRT2, SIRT3, SIRT4, SIRT5, SIRT6, SIRT7, SOD2, SOX9, TP53, UQCRC1
